Paper: PMC4583353
Gene lists read by software from the paper's tables and supplementary files (Rummagene). Names were converted to human gene symbols, whatever the organism studied; row order is not kept.

Column: v1.xml-Table_1-Gene
Genes (11): BMPR1A CCDC181 DRC3 HNF1A LMOD1 MAP4 MYH7B PROCR TNS1 WDR12 ZC3HC1
